Paper: PMC9772438
Source: Rummagene, which extracts columns of genes from supplementary tables. Genes are given as human symbols even where the study used another organism, and not in the table's order.

Column: Table_1.DOCX-0-mRNA
Caption: (DPPA2), and eukaryotic translation initiation factor 1A (EIF1A). All primer sequences are listed in **Supplementary Table 1**  Click here for additional data file
Genes (17): AKT1, BAX, BCL2L1, CASP3, CDX2, DPPA2, GATA6, MAPK1, MAPK3, MCL1, NANOG, NPM2, PCNA, PIK3R1, POU5F1, SLC34A2, ZAR1
